Paper: PMC8219819
Source: Rummagene, which extracts columns of genes from supplementary tables. Genes are given as human symbols even where the study used another organism, and not in the table's order.

Column: NAN-47-640-s004.xlsx-Suppl_TableS3-Unnamed_1
Caption: Based on the SNCA, MOBP and HIP1 protein–protein interaction network constructed with IPA21 (Table **S3**)  Table S3  Click here for additional data file
Genes (475): A1BG ABCD2 ABL1 ACLY ACTA1 ACTB ACTC1 ACTG1 ACTR1A ACTR1B ACTR2 ACTR3 ADAP2 ADRB2 AGAP2 AKAP17A AKT1 ALDOA ALDOC AMBRA1 ANXA13 ANXA6 AP1B1 AP2A1 AP2A2 AP2B1 AP2M1 APAF1 APLP1 APP ARHGAP15 ARPP19 ARRB1 ASPSCR1 ATG5 ATP5F1A ATP5F1C ATP5MK ATP5PB ATP5PD ATP6V0A1 ATP6V0D1 ATP6V1A ATP6V1B2 ATXN1 BAD BAG5 BAX BCAS1 BDH2 BFAR BICD2 BRSK1 CALML3 CALR CAMK2A CAMK2B CAMK2D CANX CAPZA2 CASKIN1 CASP3 CASP8 CASP9 CAV1 CBX4 CCT3 CCT4 CD47 CDC42EP2 CDC42EP3 CDC42SE1 CDK4 CEP295 CGRRF1 CHCHD3 CHRM5 CLTB CLTC CLTCL1 CMBL CNP CNTFR CNTN1 COL7A1 COX5A COX6A1 COX6B1 COX7A2 COX7A2L CPNE2 CRYAB CSNK1A1 CSNK1D CSNK1G3 CSNK2A1 CSNK2B CTNNA2 CTNNB1 CTNND1 CTSD CYC1 DAZAP2 DCTN2 DEUP1 DGKH DGUOK DHCR24 DLST DMTN DNAAF2 DNAJA1 DNAJB1 DNAJC5 DOCK7 DVL2 DYNC1H1 DYNC1LI1 DYNLL1 DYNLL2 DYRK1A EED EEF1A1 EFTUD2 EGFR EIF2S1 EIF3G EIF5A EIF6 ELK1 ENC1 ENSA EPB41L2 EPB41L3 ERG ESR2 FAAP100 FBXO25 FBXW7 FGR FKBP4 FMR1 FSD1 FXR1 FXR2 FYN GABARAPL1 GAK GAPDH GBA1 GLUL GNAO1 GNB1 GNB2 GOLGA3 GRK1 GRK2 GRK5 GRK6 GSK3B GTSE1 H2AC21 H3C14 HAX1 HCLS1 HERC5 HERPUD1 HIP1R HK1 HK2 HKDC1 HNRNPA2B1 HSD17B4 HSP90AA1 HSP90AB1 HSP90B1 HSPA1L HSPA4 HSPA5 HSPA8 HSPA9 HSPB1 HSPB2 HSPB6 HSPB8 HSPD1 HTT IARS1 ICAM5 IFT20 IFT57 ILF3 IMMT INA ITGB3BP ITSN1 JUN KCNAB1 KCNAB2 KCNJ11 KIAA1191 KLC1 KLK6 KNSTRN KPNB1 KRT40 KRTAP10-1 KRTAP10-3 KRTAP10-5 KRTAP10-7 KRTAP10-8 KRTAP10-9 LACTB LAMP2 LAMTOR4 LCMT2 LRRK2 LSAMP LYN MAFF MAFG MAN2C1 MAP1A MAP1B MAP1LC3A MAP1LC3B MAP2 MAP2K1 MAP3K1 MAP4 MAP6 MAP7D1 MAPK1 MAPK3 MAPK6 MAPK8 MAPT MARK1 MARK2 MCM5 MCTS1 MEF2D MEOX2 MGST3 MT-CO1 MT-CO2 MT-CO3 MT-ND1 MT-ND2 MT-ND4 MT-ND5 MTCH2 MTREX MYH10 MYH9 MYL12A MYO5A NCBP1 NCBP2 NDFIP1 NDUFA10 NDUFA11 NDUFA12 NDUFA13 NDUFA2 NDUFA5 NDUFA6 NDUFA8 NDUFA9 NDUFB10 NDUFB11 NDUFB3 NDUFB4 NDUFB5 NDUFB6 NDUFB7 NDUFB8 NDUFB9 NDUFC2 NDUFS1 NDUFS2 NDUFS3 NDUFS4 NDUFS7 NDUFS8 NDUFV1 NDUFV2 NECAP1 NEDD4 NEDD4L NEFL NOS1AP NTM NTRK1 NTRK2 NUCLEOLIN NUDT21 NUFIP1 OPCML OSCP1 P3H1 PAK3 PARK7 PATJ PDAP1 PDE4DIP PDGFRB PDIA2 PELP1 PFDN1 PFDN2 PHB1 PHB2 PIN1 PINK1 PLCB2 PLD1 PLD2 PLEC PLK1 PLK2 PLK3 POLDIP3 POLR2H POLR2L PPIB PPIL3 PPM1A PPM1B PPP1CA PPP2CA PRDX1 PRDX3 PREP PRKCA PRKCB PRKCD PRKCE PRKCG PRKN PRPF19 PRSS1 PSMC3 RAB3A RAB5A RAB8A RABAC1 RAF1 RALBP1 RALGDS REL REPS1 RMDN3 RNF10 RPL11 RPL17 RPL19 RPL21 RPL30 RPS10 RPS11 RPS14 RPS18 RPS2 RPS23 RPS3 RPS6 RPS7 RPS8 RRAS2 RREB1 RTCB SAMM50 SAP30BP SDF4 SEPTIN2 SEPTIN4 SEPTIN7 SERPINB13 SFPQ SGSM3 SIAH1 SIAH2 SKP1 SLC1A2 SLC1A3 SLC25A11 SLC25A12 SLC25A13 SLC25A22 SLC25A3 SLC6A2 SLC6A3 SLC6A4 SMU1 SMURF1 SNAP25 SNCAIP SNCB SNRNP200 SPAG5 SPTAN1 SPTBN1 SRC SRCIN1 SRI SRRM1 SRRT SRSF2 SRSF4 SSB STUB1 STX1A STXBP1 SYK SYN1 SYP SYT2 TAF7 TBL1XR1 TFAM TGM1 TGS1 TH THY1 TMEM17 TMOD2 TMPRSS12 TOMM22 TOMM40 TOR1A TPPP TRAF6 TRAF7 TRIM25 TRIM3 TUBA1A TUBA1B TUBA3E TUBA4A TUBB TUBB1 TUBB3 TUBB4A TUBB6 TUBG1 UBB UBC UCHL1 UQCR10 UQCRB UQCRC1 UQCRC2 UQCRFS1 UQCRQ USP47 USP7 USP8 USP9X VAMP2 VAPA VAPB VDAC1 VDAC2 VDAC3 VIRMA WAC WDFY3 YWHAB YWHAE YWHAG YWHAH YWHAQ YWHAZ ZCCHC8
